Source: Rummagene, which extracts columns of genes from supplementary tables. Genes are given as human symbols even where the study used another organism, and not in the table's order.

Genes (11): HDAC6, HDAC5, DNMT3A, KAT2A, HDAC2, HDAC8, DNMT3B, UBE2A, EHMT2, DNMT1, HDAC4
Column: 12035_2018_1406_MOESM4_ESM.docx-0-Table_S4_Normalized_expression_ratio_NER_of_the_candidate_genes_in_the_blood_leucocytes_of_the_MDD_patients_relative_to_the_control_subjects; 12035_2018_1406_MOESM2_ESM.docx-0-Table_S2_Normalized_expression_ratio_NER_of_the_candidate_genes_in_Brain_Tissue_of_the_MDD_patients_relative_to_the_control_subjects
Caption: was an upregulation by 37% (p < 0.05) of the HDAC2 gene expression (Table **S4**)  (DOCX 12 kb)

Paper: PMC6647377
